Paper: PMC9437566
Source: Rummagene, which extracts columns of genes from supplementary tables. Genes are given as human symbols even where the study used another organism, and not in the table's order.

Column: mcr-21-0831_supplementary_data_tables_s1-s5_and_figures_s1-s2_suppsd.docx-4-Nearest_Gene
Caption: Click here for additional data file
Genes (10): NDUFV1, CHD2, CTSB, RAD51B, PITX1, DLGAP1, TG, C11orf97, FDFT1, TRIM9
